Paper: PMC10787374
Gene lists read by software from the paper's tables and supplementary files (Rummagene). Names were converted to human gene symbols, whatever the organism studied; row order is not kept.

Column: ltad031.nxml--Target_antigen
Caption: haematological malignancies and solid tumours, with examples of clinical trials for these shown in **Table 3**  Selected clinical trials for NKCEs in cancer from www.clinicaltrials.govCD123BCMAEGFRCD30CD33HER2
Genes (6): ERBB2, TNFRSF17, MUC1, CD70, CD19, CD274

Column: ltad031.nxml--Tumour_antigen_target
Genes (6): IL3RA, TNFRSF17, CD33, EGFR, TNFRSF8, ERBB2
